Paper: PMC9284972
Source: Rummagene, which extracts columns of genes from supplementary tables. Genes are given as human symbols even where the study used another organism, and not in the table's order.

Column: main.nxml--Gene
Caption: 7 Real-Time PCR system (both Applied Biosystems). TaqMan™ assay IDs are listed in Table **2**  TaqMan™ assays used for gene expression analysisIFIT1IFNB1IFNL1IL6ISG15KRT5MUC5ACMUC5BNRP1NRP2TGFATJP1TMPRSS2TNFYWHAZ (housekeeping)
Genes (16): ACE2, AREG, ATP5F1B, BTC, CTSL, CXCL10, CXCL8, EGF, EGFR, EPGN, EREG, FOXJ1, FURIN, HBEGF, IFIH1, RIGI

Column: main.nxml--Gene_cont
Genes (15): IFIT1, IFNB1, IFNL1, IL6, ISG15, KRT5, MUC5AC, MUC5B, NRP1, NRP2, TGFA, TJP1, TMPRSS2, TNF, YWHAZ
